Paper: PMC10211546
Source: Rummagene, which extracts columns of genes from supplementary tables. Genes are given as human symbols even where the study used another organism, and not in the table's order.

Column: NIHMS1888772-supplement-SupplementalMaterial.docx-2-Unnamed_0
Caption: with every confounding variable included, based on a cutoff of FDR-adjusted p < 0.05 (**Table S1**)
Genes (16): ABCC1 APOB BTD CUBN HTR1D LMBRD1 MMACHC PLB1 SCARB1 SLC19A1 SLC19A2 SLC19A3 SLC46A1 SLC52A3 SLC5A6 TCN2

Column: NIHMS1888772-supplement-SupplementalMaterial.docx-3-Unnamed_0
Caption: with every confounding variable included, based on a cutoff of FDR-adjusted p < 0.05 (**Table S1**)
Genes (49): ADCY2 ADCY3 ADCY4 ADCY5 ADCY6 ADCY7 ADCY9 ATF2 ATF4 ATF6B ATP1A1 ATP1A2 ATP1A4 ATP1B1 ATP1B3 CACNA1C CAMK2D CAMK2G CCK CHRM3 CREB1 CREB3 CREB3L1 CREB3L2 CREB3L4 CREB5 GNA11 GNAQ GNAS ITPR3 KCNMA1 KCNMB3 KCNMB4 KCNN4 PCLO PLCB1 PLCB2 PLCB3 PLCB4 PRKACA PRKACB PRKCA PRKCB RAPGEF4 RYR2 SLC2A1 STX1A TRPM4 VAMP2

Column: NIHMS1888772-supplement-SupplementalMaterial.docx-4-Unnamed_0
Caption: with every confounding variable included, based on a cutoff of FDR-adjusted p < 0.05 (**Table S1**)
Genes (119): ABCA2 ABCB9 ACP5 AGA AP1B1 AP1G1 AP1G2 AP1M1 AP1M2 AP1S1 AP1S2 AP1S3 AP3B1 AP3D1 AP3M1 AP3M2 AP3S1 AP3S2 AP4B1 AP4E1 AP4M1 AP4S1 ARSA ARSB ARSG ASAH1 ATP6AP1 ATP6V0A1 ATP6V0A2 ATP6V0A4 ATP6V0B ATP6V0C ATP6V0D1 ATP6V1H CD164 CD300E CD63 CD68 CLN3 CLN5 CLTA CLTB CLTC CTNS CTSA CTSB CTSC CTSD CTSF CTSH CTSK CTSL CTSO CTSS CTSV CTSZ DMXL1 DMXL2 DNASE2 ENTPD4 FUCA1 FUCA2 GAA GALC GALNS GBA1 GGA1 GGA2 GGA3 GLA GLB1 GM2A GNPTAB GNPTG GNS GUSB HEXA HEXB HGSNAT HYAL2 HYAL4 IDS IGF2R LAMP1 LAMP2 LAMP3 LAPTM4A LAPTM4B LAPTM5 LGMN LIPA LITAF M6PR MAN2B1 MANBA MCOLN1 MFSD8 NAGA NAGLU NAGPA NCOA7 NEU1 NPC1 NPC2 PLA2G15 PPT1 PPT2 PSAP SCARB2 SGSH SLC11A1 SLC11A2 SLC17A5 SMPD1 SORT1 SUMF1 TCIRG1 TPP1 WDR7

Column: NIHMS1888772-supplement-SupplementalMaterial.docx-5-Gene
Caption: with every confounding variable included, based on a cutoff of FDR-adjusted p < 0.05 (**Table S1**)
Genes (47): ARG2 BBOX1 BMAL2 BTBD2 CD53 CHAF1A CHTOP CTSZ DTL DVL1 ENDOU EXOC4 GRHL3 H4C15 HR HSPB1 ITGA9 LGALS3 MCOLN2 MCOLN3 METTL21C NAP1L5 NARS1 NR4A3 PLEK PLXDC2 PTPRE PTX3 RAB3GAP1 REEP1 RXYLT1 SALL1 SAMD4A SEC11C SETBP1 SGF29 SLC4A8 SSTR1 ST14 SYTL4 TCEAL8 TCTN1 TMOD2 TRIP13 TSPYL1 UBAP1L ZNF641
